Paper: PMC10791119
Source: Rummagene, which extracts columns of genes from supplementary tables. Genes are given as human symbols even where the study used another organism, and not in the table's order.

Column: NA-006-D3NA00943B-s001.pdf-8-Unnamed_0
Genes (10): F7, F11, F2, F8, F9, F3, ATP5PF, F10, F12, F5
